Paper: PMC8585143
Source: Rummagene, which extracts columns of genes from supplementary tables. Genes are given as human symbols even where the study used another organism, and not in the table's order.

Column: materials-14-06291.nxml--Batches
Caption: particle size and zeta potential distribution of coated and uncoated batches are shown in **Table 6**  Particle size and zeta potential of rivastigmine nanoparticlesD1D2D3D4D5D6D7D8C1C2C3
Genes (7): ACKR2, C2, UBA7, DIO3, DIO2, MAB21L3, C3
